Paper: PMC13752259 (part 4 of 8)
Gene lists read by software from the paper's tables and supplementary files (Rummagene). Names were converted to human gene symbols, whatever the organism studied; row order is not kept.

Column: 41467_2026_75751_MOESM3_ESM.xlsx-RG-S-Gene
Genes (1779): AAGAB, AAK1, AASDHPPT, AASS, ABCA1, ABCA5, ABCB8, ABCC5, ABCD2, ABHD12, ABHD2, ABHD3, ABI2, ABLIM1, ACAD11, ACADVL, ACBD6, ACKR3, ACOT7, ACSBG1, ACSL3, ACSL4, ACSS1, ACSS3, ACTA2, ACTB, ACTG1, ACTL6B, ACTN2, ACTN4, ACTR1A, ACVR1B, ACVR2A, ADAM17, ADAM22, ADAM23, ADAMTS10, ADAMTS3, ADAR, ADCY1, ADD3, ADGRB1, ADGRL2, ADGRL3, ADGRV1, ADM, ADORA2B, ADRA2A, AEN, AFAP1, AFF1, AFF2, AGAP1, AGAP2, AGFG1, AGRN, AGTPBP1, AGTRAP, AHCYL2, AIG1, AK5, AKAP11, AKAP13, AKAP7, AKAP9, AKR1B1, ALCAM, ALDH3A2, ALDH9A1, AMER2, AMMECR1, AMOT, AMPH, ANGPTL1, ANK2, ANK3, ANKRD52, ANKRD6, ANKS1B, ANO8, ANOS1, ANTKMT, ANTXR1, ANTXR2, ANXA5, AP1M1, AP1S1, AP2A2, AP2B1, AP3B2, APBA2, APBB2, APBB3, APC2, APCDD1, APLP2, APMAP, APOE, APP, ARAP2, ARB2A, AREL1, ARF3, ARG2, ARHGAP11A, ARHGAP35, ARHGAP39, ARHGEF10, ARHGEF12, ARHGEF26, ARHGEF28, ARHGEF3, ARHGEF7, ARID1B, ARL2BP, ARL4A, ARL6IP1, ARL6IP5, ARL8A, ARMC10, ARNT2, ARPP21, ARRDC3, ARRDC4, ARX, ASAH1, ASCC1, ASCC3, ASF1A, ASRGL1, ASTN1, ASXL3, ATAT1, ATCAY, ATF2, ATG101, ATG3, ATL1, ATP13A4, ATP1A1, ATP1A3, ATP1B2, ATP2B4, ATP5F1A, ATP5F1B, ATP5F1C, ATP5F1D, ATP5F1E, ATP5MF, ATP5MK, ATP6AP2, ATP6V0B, ATP6V0C, ATP6V0D1, ATP6V0E2, ATP6V1A, ATP6V1B2, ATP6V1G2, ATP9A, ATPSCKMT, ATRNL1, ATXN1, AUTS2, B2M, B3GALNT1, B3GALT1, B3GALT2, B3GALT6, B4GALNT1, B4GALNT4, BAALC, BABAM1, BAD, BAHCC1, BAIAP2, BAX, BBC3, BBLN, BBS1, BCAM, BCAN, BCAT1, BCL11B, BCL2, BCL2L1, BCL6, BCR, BDH2, BEND4, BEND7, BEST3, BEX1, BGN, BHLHE22, BIN1, BIN3, BIRC5, BLCAP, BLOC1S1, BMAL2, BMERB1, BRD4, BRINP2, BRINP3, BSCL2, BSN, BTBD3, BTBD8, BTG2, BUB1, BUB1B, BZW1, BZW2, C11orf87, C11orf96, C14orf132, C1orf21, C1orf216, C2orf69, C2orf80, C3orf70, CA2, CAB39, CABIN1, CABP7, CACNA1E, CACNG4, CADM1, CADM2, CADM3, CADM4, CALM3, CAMK2B, CAMK2D, CAMK2N1, CAMK2N2, CAMK4, CAMKK2, CAMKMT, CAPN2, CAPN5, CARMIL1, CARMIL3, CASD1, CASK, CASTOR2, CCAR2, CCDC14, CCDC184, CCDC28B, CCDC34, CCDC50, CCDC80, CCDC82, CCDC88A, CCN1, CCNB1, CCNB2, CCND1, CCNF, CCNI, CCSER1, CD24, CD276, CD63, CD81, CD82, CDC16, CDC20, CDC25B, CDC42BPB, CDC42EP4, CDCA2, CDCA8, CDH10, CDH11, CDH12, CDH2, CDH20, CDH23, CDH8, CDK14, CDK19, CDK5RAP2, CDK6, CDKN1A, CDKN1B, CDKN2A, CDKN2C, CDKN2D, CDO1, CDON, CELF2, CELF3, CELSR1, CENPA, CENPE, CENPF, CENPL, CEP164, CEP43, CEP68, CEP78, CEP85L, CETN2, CFAP36, CHCHD2, CHCHD3, CHCHD6, CHD3, CHD5, CHD7, CHDH, CHGB, CHIC2, CHL1, CHLSN, CHMP3, CHP1, CHPF, CHST11, CHST15, CHST3, CHST7, CHSY1, CKAP5, CLASP2, CLCN4, CLCN7, CLDN10, CLIC1, CLIP1, CLIP2, CLTC, CLU, CLVS2, CMBL, CMTM3, CNKSR2, CNN3, CNOT1, CNP, CNRIP1, CNTN1, CNTN3, CNTNAP2, COA8, COBL, COL18A1, COL1A2, COL4A1, COL4A2, COL4A6, COL5A1, COL9A3, COMMD4, COMMD5, COPS8, COQ10B, COQ2, CORO7, COTL1, COX20, COX5B, COX6A1, COX7C, COX8A, COXFA4L2, CPE, CPEB2, CPLX2, CPNE2, CRACD, CRB1, CREB3, CRHR2, CRISPLD1, CRMP1, CROT, CRY1, CSDE1, CSGALNACT1, CSMD2, CSNK1E, CSPG4, CSPG5, CSPP1, CSRNP3, CSRP1, CSRP2, CST3, CSTPP1, CTBP2, CTDNEP1, CTNNA2, CTNND1, CTTNBP2NL, CTXN1, CUEDC1, CUEDC2, CX3CL1, CXADR, CXCL12, CXCL14, CXCR4, CXXC4, CYFIP2, CYRIA, CYYR1, DAAM1, DACH1, DAPK1, DARS1, DARS2, DBI, DCAF11, DCC, DCLK1, DCLK2, DCP2, DCTN1, DCTN3, DCTN6, DCX, DDIT4, DDR1, DECR1, DENND11, DEPDC1B, DERL1, DESI2, DGKB, DGKH, DGKI, DHRS3, DIO2, DIP2B, DIRAS2, DLG2, DLGAP1, DLGAP4, DLGAP5, DLX1, DLX2, DLX5, DLX6, DNAJA4, DNAJB2, DNAJC15, DNAJC7, DNALI1, DNER, DNM3, DOCK1, DOCK10, DOCK3, DOCK4, DOCK9, DPCD, DPF1, DPF3, DPH3, DPP6, DPYD, DPYSL3, DPYSL4, DRAM1, DRAXIN, DSCAM, DSEL, DST, DTNA, DTX4, DTYMK, DUSP4, DYNC1I2, DYNC1LI1, DYNC2I2, DYNLL2, E2F7, ECHDC2, EDEM3, EDIL3, EDNRB, EEF1B2, EFCAB14, EFHC1, EFHD2, EFNB3, EGF, EGFR, EGR1, EGR2, EGR3, EHBP1, EI24, EIF2B3, ELAVL2, ELFN1, ELMO1, ELOVL2, ELOVL5, EMC10, EMD, EMX2, ENDOD1, ENHO, ENO1, ENO2, ENOX1, ENTREP1, EPB41L1, EPB41L2, EPB41L4A, EPHA3, EPHB1, EPN2, EPS8, ERBIN, ERGIC1, ERGIC3, ETFB, ETNK1, ETV1, ETV4, ETV6, EVI5, EVL, EXOC5, EXT2, EYA2, F2R, F3, FAABTP, FABP7, FAIM2, FAM107A, FAM107B, FAM110A, FAM110B, FAM124A, FAM162A, FAM168A, FAM169A, FAM181A, FAM181B, FAM229B, FANCC, FAS, FAT1, FAT4, FAXC, FBN2, FBXL17, FBXO22, FBXO3, FBXO30, FBXW7, FCGBP, FCHSD2, FDPS, FDXR, FEZ1, FEZF1, FGD3, FGF12, FGF13, FGFBP3, FGFR1, FGFR2, FGFR3, FIBP, FIGN, FIS1, FJX1, FLNC, FLRT1, FLRT2, FN1, FNBP1, FNTB, FOCAD, FOXM1, FOXO1, FOXO6, FOXP2, FOXP4, FREM2, FRMD3, FRMD4B, FRMPD3, FRRS1L, FST, FTH1, FTL, FTO, FUS, FYN, FYTTD1, FZD6, FZD8, FZR1, G6PC3, G6PD, GABBR1, GABBR2, GABRB1, GABRB2, GABRB3, GAD1, GAD2, GALC, GALNT10, GALNT14, GALNT17, GALNT2, GAP43, GAS7, GCNT2, GDAP1, GDAP1L1, GDF15, GDI1, GET1, GFAP, GFRA1, GIPC1, GJA1, GLDC, GLI1, GLI2, GLIPR2, GLIS3, GLRA2, GLUD1, GNAL, GNAO1, GNB2, GNB4, GNG2, GNG3, GNG4, GNPAT, GNPTG, GOPC, GPATCH2L, GPC4, GPCPD1, GPHN, GPI, GPM6B, GPR156, GPR19, GPR39, GPR85, GPRC5B, GPRIN1, GPSM2, GPX3, GPX4, GRAMD1B, GRHL1, GRIA1, GRIA2, GRIA3, GRIK2, GRIK3, GRIN2B, GRINA, GRIP2, GRK6, GSN, GSR, GSX2, GTF2A1, GUK1, H1-0, H1-1, H1-2, H1-3, H1-4, H1-5, H2BC26, H2BC9, H3-3A, H3-3B, H4C11, H4C3, HACD2, HADHA, HAGH, HAP1, HAPLN1, HDAC4, HDAC6, HECTD2, HEPACAM, HES4, HES5, HEY2, HHIP, HIF1AN, HIP1, HIPK2, HIVEP2, HK2, HM13, HMGCR, HMGCS1, HNRNPL, HOMER1, HOPX, HP1BP3, HS2ST1, HS6ST2, HSD17B10, HSD17B11, HSD17B8, HSDL2, HSP90AA1, HSPA13, HSPA2, HSPA4L, HSPA8, HSPB6, HSPH1, HTATSF1, HYAL2, ICA1L, ICMT, IDS, IFI44L, IFT122, IFT22, IFT43, IFT52, IFT80, IGFBP5, IGLON5, IGSF11, IGSF3, IGSF9B, IL17RB, ILDR2, ILF2, INA, INCENP, INKA2, INSM1, IPO5, IQCE, IQGAP3, IQSEC1, IRAK1BP1, IRGQ, IRS2, ISLR2, ITGA7, ITGAV, ITGB8, ITM2C, ITPK1, ITPR2, IVD, JAG1, JAK2, JAKMIP2, JARID2, JPH4, JPT1, JUN, JUNB, KANK1, KANSL1L, KAT2B, KAT6B, KCNA2, KCND2, KCND3, KCNF1, KCNG1, KCNH1, KCNH8, KCNIP1, KCNIP2, KCNK2, KCNN3, KCNQ2, KCTD12, KCTD17, KDM3A, KDM3B, KDM4B, KDM6B, KHDRBS2, KHDRBS3, KIAA0319, KIAA1549L, KIAA1958, KIDINS220, KIF14, KIF18A, KIF1B, KIF21A, KIF21B, KIF23, KIF26A, KIF26B, KIF2A, KIF3A, KIF3B, KIF5A, KITLG, KLF12, KLF7, KLHDC8A, KLHL13, KLHL14, KLHL25, KLHL36, KLHL4, KLHL42, KLHL5, KLHL7, KNL1, KNSTRN, KPNA2, KPNB1, KSR1, L1CAM, LAMA4, LAMC1, LAMP1, LAMTOR1, LAMTOR2, LAMTOR4, LASP1, LBR, LDLRAD4, LEMD1, LGALS3, LGR4, LHFPL3, LHFPL6, LHX2, LIN7A, LINGO1, LIX1, LIX1L, LMAN2, LMBRD1, LMNA, LMO2, LMO3, LMO4, LMO7, LOX, LPAR4, LPIN2, LPL, LPP, LRATD2, LRFN5, LRIG1, LRIG3, LRP1, LRP1B, LRRC10B, LRRC17, LRRC49, LRRC7, LRRC8D, LRRN1, LRRN3, LRRTM2, LRRTM3, LRRTM4, LRTOMT, LSAMP, LSM7, LYPD1, LYST, LZTFL1, MACROD1, MAD2L2, MAF, MAGT1, MAML2, MAMLD1, MAN1A1, MANEAL, MAOB, MAP1A, MAP2, MAP3K1, MAP4K4, MAP6, MAP9, MAPK10, MAPK4, MAPK8IP1, MAPK8IP2, MAPKAPK2, MAPRE2, MAPRE3, MAPT, MARCHF1, MARCHF6, MARCKS, MARCKSL1, MARK1, MAT2B, MATCAP1, MATCAP2, MAX, MB21D2, MBOAT2, MBTPS1, MCC, MDFI, MDGA2, ME3, MED12L, MED24, MED25, MEF2C, MEST, METRN, MFAP2, MFGE8, MGAT5, MGAT5B, MGST1, MICAL3, MICU1, MIDEAS, MIF, MIMS2, MIS18BP1, MKI67, MLC1, MLEC, MLF1, MLH1, MLLT11, MMP15, MMP16, MMP2, MMP24, MN1, MORN2, MPC1, MPPED1, MPPED2, MRAS, MSI2, MSRA, MT-CYB, MT-ND3, MT2A, MT3, MTARC2, MTCH2, MTCL2, MTHFD2, MTM1, MTMR2, MTR, MTSS1, MTSS2, MTURN, MUS81, MVB12B, MXD3, MXD4, MXRA7, MYBL1, MYL6, MYO3A, MYO5A, NAALAD2, NAB1, NALF1, NAP1L3, NAP1L4, NBEA, NCALD, NCAM2, NCBP2, NDE1, NDFIP2, NDRG1, NDUFA13, NDUFA3, NDUFA5, NDUFC2, NDUFS6, NECAB2, NECTIN1, NEFM, NEGR1, NEK1, NEK6, NELL2, NEO1, NES, NETO1, NETO2, NEUROD1, NEUROD6, NFIX, NFKB2, NFYA, NHLRC2, NHSL1, NIBAN1, NICOL1, NIN, NKAIN4, NKIRAS2, NLGN3, NLGN4X, NLN, NMNAT2, NMRAL1, NMT2, NMU, NNAT, NNT, NOL4, NOL4L, NOL9, NOVA1, NOVA2, NPAS2, NPAS3, NPC2, NPDC1, NPEPL1, NPEPPS, NPTX2, NPTXR, NPY, NQO1, NR2F1, NR2F2, NR3C1, NR4A1, NREP, NRGN, NRP1, NRP2, NRXN1, NRXN2, NRXN3, NSF, NSG1, NSG2, NTM, NTN1, NTN4, NTNG1, NTNG2, NTRK2, NTRK3, NUAK1, NUCB1, NUDT2, NUDT3, NUF2, NUP93, NXPH3, OBSL1, OCIAD2, OLFM1, OLFM2, OLIG1, OLIG2, OPA1, OS9, OSBPL6, OSBPL8, OXCT1, PABIR2, PACS1, PACS2, PAFAH1B3, PALM2AKAP2, PAM, PAQR8, PARD3B, PARP14, PAWR, PAX6, PCDH1, PCDH10, PCDH11X, PCDH17, PCDH19, PCDH7, PCDH8, PCDH9, PCDHA4, PCDHAC1, PCDHB2, PCDHGB6, PCDHGB7, PCDHGC3, PCLO, PCSK1N, PCSK2, PCYT1B, PDE1A, PDE1C, PDE3A, PDE4B, PDE4D, PDE6B, PDE6D, PDGFC, PDGFD, PDGFRA, PDK1, PDK2, PDLIM3, PDPN, PDZD4, PDZRN3, PEAK1, PEBP1, PEDS1, PEG10, PFKFB4, PFKP, PFN2, PGAP6, PGD, PGF, PGP, PGRMC1, PHACTR3, PHF12, PHF21A, PHF21B, PHKB, PHLDA1, PHLDA3, PHLDB2, PHPT1, PHYHIPL, PI4KA, PIAS2, PID1, PIF1, PIGK, PIGT, PIK3C3, PIK3R1, PIK3R3, PILRB, PIMREG, PIN1, PINK1, PIPOX, PITPNA, PITPNC1, PJA2, PKIA, PLAAT1, PLEC, PLEKHF2, PLEKHO1, PLK1, PLK2, PLPP3, PLPPR2, PLPPR3, PLPPR4, PLPPR5, PLTP, PLXNA4, PLXND1, PMP2, PMVK, PNMA1, PNMA2, PODXL, PODXL2, POLH, POLR3C, POMGNT2, PON2, PPDPF, PPIP5K2, PPM1B, PPM1K, PPM1L, PPME1, PPP1R14B, PPP1R14C, PPP1R9A, PPP2CB, PPP2R5A, PPP2R5B, PPP3CA, PPP4C, PRAG1, PRDM8, PRDX2, PRDX5, PRDX6, PREPL, PREX2, PRKACB, PRKCA, PRKCE, PRMT2, PROM1, PROX1, PRR36, PRRC2C, PRTFDC1, PSD, PSIP1, PSMC3, PTBP2, PTCH1, PTCHD1, PTCHD4, PTEN, PTGDS, PTN, PTPA, PTPN13, PTPN14, PTPN21, PTPRD, PTPRE, PTPRN2, PTPRO, PTPRZ1, PTTG1IP, PTX3, PURG, PWWP3A, PXDC1, PXYLP1, PYGB, QKI, QSOX1, QTMAN, R3HDM1, R3HDM4, RAB11B, RAB11FIP4, RAB13, RAB31, RAB33A, RAB34, RAB39A, RAB3C, RAB3IP, RAB5A, RAB8B, RABGAP1L, RAC3, RAD51C, RALGAPA2, RALGPS1, RAMP1, RANGAP1, RAP1GDS1, RAP2A, RAP2B, RAPGEF1, RARA, RASA3, RASD1, RASGEF1B, RASGEF1C, RASSF2, RBFOX2, RBP1, RBPMS, RC3H2, RCAN1, RCOR1, REEP2, REV3L, RFFL, RFTN1, RFX3, RFX4, RGMA, RGMB, RGS12, RGS16, RGS3, RGS6, RHBDD2, RHOBTB2, RHOBTB3, RHOC, RIMBP2, RIMKLA, RIOK3, RIPOR2, RND3, RNF14, RNF141, RNF150, RNF152, RNF180, RNF182, RNF19A, RO60, ROBO1, ROGDI, ROR1, RORA, RPIA, RRAGD, RRM2B, RSPRY1, RSU1, RTKN2, RTL8A, RTL8C, RUFY3, RUNDC1, RUVBL2, RXRA, S100B, SACS, SALL1, SALL2, SAMD8, SAMHD1, SAPCD2, SARAF, SART1, SAT2, SATB1, SBF2, SBK1, SCAMP5, SCARB2, SCD, SCD5, SCG3, SCG5, SCLT1, SCN1A, SCN2A, SCN3A, SCN3B, SCN4B, SCN9A, SCP2, SCUBE1, SDC3, SDK1, SDK2, SEC11A, SEC11C, SEC14L1, SEC61A1, SEC61G, SEL1L3, SELENOI, SELENOW, SEMA5A, SEMA6A, SEMA6D, SEPTIN2, SEPTIN3, SEPTIN5, SEPTIN7, SERF2, SERINC5, SERPINB6, SESN1, SEZ6L2, SFMBT2, SFRP2, SGCE, SGIP1, SGO1, SGO2, SH3BP4, SH3BP5, SH3D19, SH3GL2, SH3GL3, SH3GLB2, SH3PXD2B, SH3RF1, SH3RF3, SHANK2, SHD, SHISA2, SHROOM2, SHTN1, SIK3, SIPA1L1, SIPA1L3, SLA, SLC12A2, SLC15A2, SLC16A14, SLC1A1, SLC25A23, SLC25A29, SLC25A33, SLC2A1, SLC2A13, SLC35B4, SLC35F1, SLC38A7, SLC43A2, SLC44A1, SLC44A2, SLC44A5, SLC4A3, SLC4A4, SLC6A1, SLC6A11, SLC7A5, SLC8A1, SLF2, SLIT1, SLITRK1, SLITRK2, SLITRK3, SLITRK4, SLITRK5, SMAP1, SMARCD3, SMDT1, SMIM29, SMOC1, SMS, SMTN, SMYD2, SNAP25, SNCA, SNCAIP, SNF8, SNRPN, SNTG1, SNX10, SNX14, SNX17, SNX27, SOCS4, SORCS1, SORCS3, SORL1, SORT1, SOWAHC, SOX1, SOX2, SOX21, SOX3, SOX4, SOX6, SP2, SP9, SPAG16, SPAG9, SPARC, SPART, SPATA18, SPATA6, SPATS2L, SPECC1, SPINT2, SPOCK1, SPOCK2, SPPL2B, SPPL3, SPRY1, SPRY2, SPRY4, SPSB4, SPTAN1, SPTBN1, SPTLC2, SPTSSA, SQSTM1, SRF, SRGAP1, SRI, SRM, SRR, SRSF8, SSBP2, SSR1, SSR2, SSX2IP, ST18, ST6GAL2, ST6GALNAC5, ST8SIA1, ST8SIA5, STAG1, STAT3, STC1, STIM1, STIM2, STK32C, STK38L, STK39, STMN2, STMN3, STMN4, STOM, STON2, STRBP, STUB1, STX16, STXBP5, STXBP6, SUB1, SULF2, SUSD6, SVBP, SYBU, SYN1, SYP, SYT1, SYT13, SYT4, SYT5, SZRD1, TAC3, TACC2, TADA3, TAFA1, TAFA2, TAGLN3, TANC2, TAOK1, TAOK3, TAX1BP1, TBC1D1, TBC1D14, TBC1D16, TBC1D9B, TBCB, TBR1, TCEA3, TCEAL4, TCEAL5, TCEAL7, TCF12, TCF4, TCTN1, TDRP, TENM1, TENM3, TESK1, TET2, TEX9, TFPI, TFRC, TGFB2, THSD1, THSD4, TIGAR, TIMM17B, TIMM8B, TIMP1, TIMP2, TIMP3, TIPE1, TJP1, TLE2, TLE4, TLK1, TLN2, TM2D3, TMED10, TMED5, TMED7, TMEFF2, TMEM108, TMEM123, TMEM126B, TMEM132D, TMEM145, TMEM14C, TMEM151B, TMEM158, TMEM163, TMEM167A, TMEM169, TMEM178A, TMEM178B, TMEM179, TMEM183A, TMEM63B, TMEM9B, TMOD2, TMSB10, TMSB4X, TMT1A, TMTC2, TMTC4, TMX4, TNC, TNFAIP3, TNFRSF10B, TNFRSF12A, TNFRSF19, TNFRSF21, TNIK, TNIP1, TNRC6B, TNRC6C, TOLLIP, TOMM20, TOP2A, TOX2, TP53BP1, TP53INP1, TP53INP2, TPM2, TPM4, TRAF1, TRAF3IP2, TRAF4, TRAK1, TRAPPC4, TRAPPC5, TRIB2, TRIL, TRIM16, TRIM22, TRIM44, TRIM59, TRIM8, TRIO, TRIP6, TRMT112, TROAP, TRPC3, TRPC4, TRPS1, TSC22D4, TSPAN11, TSPAN14, TSPAN18, TSPAN2, TSPAN3, TSPAN7, TSTD1, TTC3, TTL, TTLL5, TTYH2, TTYH3, TUBA1A, TUBA1C, TUBB2A, TUBB4B, TUFM, TULP4, TUSC3, TXNDC17, TXNIP, TXNL1, TXNL4A, TXNRD1, TYRO3, UBA3, UBA52, UBASH3B, UBB, UBE2C, UBE2E2, UBE2J1, UBE2O, UBE2QL1, UBE4A, UBL3, UBP1, UBTD2, UBXN2B, UGP2, UNC13A, UNC5A, UNC5B, UNC80, UROD, UROS, USP32, USP4, VAC14, VAMP2, VANGL1, VAT1L, VCAM1, VCL, VEPH1, VIM, VLDLR, VMA21, VOPP1, VPS13C, VPS37B, VPS41, VPS45, VSTM2L, VSTM4, VXN, WARS1, WASF1, WASF3, WASL, WDFY1, WDR13, WDR19, WDR25, WDR83OS, WDR90, WNT7A, WSB1, WSB2, WSCD1, WWC3, WWOX, XPNPEP1, XRCC6, XXYLT1, XYLT1, YBX1, YKT6, YME1L1, YPEL1, YWHAB, YWHAZ, ZBED11, ZBTB38, ZC3H12C, ZCCHC14, ZCCHC24, ZDHHC13, ZDHHC14, ZDHHC17, ZDHHC21, ZDHHC9, ZEB2, ZFAND3, ZFP36L1, ZFP36L2, ZHX2, ZMAT3, ZMIZ2, ZMYND11, ZMYND8, ZNF117, ZNF229, ZNF260, ZNF300, ZNF32, ZNF326, ZNF345, ZNF385D, ZNF428, ZNF441, ZNF518B, ZNF521, ZNF558, ZNF618, ZNF850, ZSWIM5, ZSWIM6, ZSWIM9

Column: 41467_2026_75751_MOESM4_ESM.xlsx-ExM-D-Gene
Genes (795): AASS, ABRACL, ACACA, ACLY, ACVR1, ACVR2A, ADAMTS6, ADCYAP1, ADGRB2, ADGRV1, ADRA2A, AFDN, AFF2, AFF3, AGAP1, AK5, AKAP12, AKAP5, AKAP7, ALCAM, AMPH, ANKRD33B, ANKRD44, ANKRD45, APH1B, AREL1, ARF5, ARHGAP12, ARHGAP20, ARHGAP44, ARHGEF2, ARHGEF4, ARID3B, ARL4D, ARL6IP5, ARMH4, ARNT2, ASPHD2, ASTN2, ATL1, ATP1A1, ATP1A3, ATP1B1, ATP2B2, ATP2C2, ATP5F1B, ATP5F1E, ATP8A1, ATXN1, B3GAT1, B3GNT2, BACE2, BACH2, BAHCC1, BATF3, BCAS4, BCL11A, BCL11B, BHLHE22, BID, BPHL, BRINP1, BRINP3, BTBD3, BZW2, C8orf34, CA9, CACNA1D, CACNA1I, CACNB2, CACNB4, CADM2, CADM4, CADPS, CADPS2, CAMK2G, CAMK2N2, CAMKV, CAPN1, CAPZA2, CARHSP1, CARMIL1, CASD1, CBLN1, CCBE1, CCDC102B, CCDC107, CCDC169, CCDC181, CCDC71L, CCDC92, CD151, CD83, CD99, CDC40, CDC42EP4, CDH12, CDH13, CDH7, CDK19, CDKL5, CDKN2D, CDON, CELF1, CELF4, CEMIP2, CEP41, CEP63, CETN3, CFLAR, CHCHD2, CHD5, CHGA, CHMP3, CHRDL1, CHST1, CHST10, CHST11, CIDEA, CKB, CLDN6, CLTA, CLTC, CLTCL1, CNIH1, CNKSR2, CNTFR, CNTN1, CNTN2, CNTN3, CNTNAP4, CNTNAP5, COG1, COL25A1, COL26A1, COL4A2, COL6A2, COL9A3, COMMD2, CORO1B, CORO1C, CORO2B, COX20, CPE, CPLX1, CPLX2, CPNE5, CPNE7, CPVL, CREG2, CRHR2, CRIM1, CRIP2, CRYM, CSNK1E, CSRNP3, CSRP2, CTNND2, CTXN1, CX3CL1, CYC1, CYP26A1, CYP2R1, CYRIA, DAB1, DAP, DARS1, DBN1, DCC, DCHS1, DDAH2, DENND11, DIRAS1, DISP3, DIXDC1, DLGAP2, DMD, DNAJA4, DNAJB5, DNASE1, DNM3, DOC2B, DOK5, DOK6, DOP1B, DPF3, DPH6, DPP7, DPYD, DPYSL4, DRAXIN, DRC4, DSEL, DUSP4, DYNC1I1, DYNLL1, EAF2, ECEL1, ECI2, EEF1A2, EFCAB13, EFNA5, EFNB2, EGR1, EGR3, EHBP1, EIF4EBP2, ELMOD1, ELMOD2, EMID1, EML1, EML5, EMX1, ENAH, EPB41L3, EPB41L4A, EPHA5, EPHA6, EPHA7, EPHB1, EPN2, EPPK1, ETFB, ETNK2, ETV5, EZR, FAABTP, FABP7, FAM110B, FAM131B, FAM3C, FANCL, FASN, FAT3, FBXL17, FEZF2, FGF11, FGF18, FKBP8, FLRT1, FOCAD, FOXO6, FOXP1, FREM1, FRS3, FSCN1, FSIP2, FZD7, GABRA1, GABRA5, GABRB1, GABRB2, GABRB3, GABRG1, GADD45G, GALNT13, GALNT17, GALNT2, GANC, GAREM1, GAREM2, GATM, GDA, GDPD5, GGH, GIPC1, GJC1, GLCCI1, GLCE, GLUL, GMPR2, GNB1, GNB2, GNG12, GNG3, GNG4, GNPAT, GP1BB, GPD1L, GPM6A, GPR12, GPX4, GREM2, GRIA1, GRIK2, GRIK3, GRIN2A, GRIP1, GRIP2, GRK3, GRM5, GRM7, GSDME, GTF2H5, HDAC2, HDAC9, HHIPL1, HIF1A, HK2, HNRNPH3, HNRNPU, HOMER2, HPS4, HS3ST4, HS6ST1, HSPA12A, HSPA1A, HYCC1, IDH1, IDI1, IER5, IFNGR2, IGF2BP2, IGFBP3, IGFBP5, IGFBPL1, IGSF21, IGSF3, ILDR2, IMPA2, INF2, IQCJ, ITGAV, ITM2A, ITM2C, ITPK1, ITSN1, IVNS1ABP, KAZN, KCNA4, KCNF1, KCNH2, KCNH5, KCNIP1, KCNJ4, KCNJ9, KCNMB4, KCNN2, KCNQ3, KCNV1, KCTD12, KCTD16, KHDRBS2, KIAA0319, KIF26B, KIFAP3, KIRREL3, KIT, KLHL1, KLHL32, KLHL35, KLHL5, KREMEN1, KSR2, L3MBTL1, LANCL2, LCOR, LDAF1, LDB2, LEMD1, LEPR, LGALSL, LGI1, LHFPL2, LIMCH1, LIMK1, LIPG, LMAN1, LMO7, LNPK, LPL, LRATD1, LRATD2, LRRC37B, LRRC3B, LRRC4, LRRC4C, LSAMP, LZTS1, MACROD2, MACROH2A2, MAGED1, MAPK10, MARCHF1, MARCHF2, MCC, MDGA1, MDM4, MEF2C, MEST, METRNL, MFAP2, MGLL, MGST1, MGST3, MID1, MIDN, MLIP, MLLT3, MMAB, MMP16, MPPED2, MSRA, MTMR1, MTMR10, MXRA7, MYCN, MYO16, MYO5B, MYO6, MYT1, N4BP3, NAB1, NABP2, NAV1, NAV2, NBL1, NCAN, NCAPG, NCK2, NDP, NDUFV2, NECAB2, NEGR1, NELL1, NELL2, NETO2, NEURL1B, NEUROD2, NEUROD6, NFIA, NFIB, NFIX, NICOL1, NIPSNAP1, NIPSNAP2, NKAIN1, NKAIN2, NKAIN4, NKD2, NLGN1, NMNAT3, NNAT, NPAS3, NPAS4, NPEPPS, NPTX1, NPTXR, NR1D1, NR2F1, NR2F2, NRCAM, NREP, NRG1, NRGN, NRP2, NRSN1, NRSN2, NRXN3, NSMF, NT5C2, NT5DC1, NT5DC2, NTM, NTNG2, NTPCR, NUAK1, NUBPL, NUDT1, NUMB, NXPH3, NXPH4, NYAP2, OCA2, OLFM1, OLFM2, OPCML, OSBPL6, OXSM, P4HA2, PAK5, PARD3B, PARVB, PBX1, PCDH10, PCDH17, PCDH8, PCDH9, PCDHA2, PCDHA3, PCNX1, PCOLCE2, PCP4, PCSK2, PDE1A, PDE4D, PDHA1, PDZD2, PDZRN3, PELI1, PELI2, PGAP6, PGPEP1, PHACTR1, PHACTR3, PHC2, PHF24, PHKG1, PICALM, PIK3C2B, PIK3R1, PIK3R2, PITPNC1, PLBD2, PLCB1, PLCL1, PLCL2, PLP1, PLPPR3, PLXDC2, PLXNA2, PLXNA4, PLXNC1, PLXND1, PMEPA1, PNCK, PNMA5, PNPO, POLD2, POU3F2, POU3F3, PPEF1, PPM1E, PPM1L, PPP1R14A, PPP1R15B, PPP1R1B, PPP2R1B, PPP2R2B, PRELID3A, PREX2, PRKACB, PRKAG2, PRKAR2B, PRKCB, PRMT1, PRPSAP2, PRRT2, PRXL2A, PSD3, PTCH1, PTGFRN, PTGS2, PTK7, PTPRG, PTPRO, PTPRT, PTPRZ1, PYGO1, QDPR, RAB2B, RAD51AP2, RAI14, RALGDS, RALYL, RAP2A, RAPGEF6, RASGEF1B, RASGRP2, RASL11B, RASSF2, RBFOX1, RBFOX3, RBPJ, RCAN1, RCBTB1, REC8, RGMA, RHOA, RIPOR2, RNF141, RNF182, RNF44, ROBO1, ROBO2, RORB, RPH3A, RSPO3, RTN4RL2, RTTN, S100A6, S100PBP, SAT1, SATB1, SATB2, SCAMP1, SCARB1, SCARB2, SCD5, SCG2, SCN9A, SCP2, SCRN1, SCRN2, SCRT1, SCRT2, SDCBP, SEC23A, SEH1L, SEL1L3, SEMA3A, SEMA3C, SEMA4G, SEMA7A, SEPTIN5, SERPINI1, SESN3, SEZ6, SFXN3, SGCB, SGSM2, SHISA2, SHISA6, SHISAL1, SHTN1, SIAH3, SIGIRR, SIRAL1, SIRPA, SLA, SLC12A7, SLC15A2, SLC17A7, SLC1A6, SLC24A2, SLC25A4, SLC35F1, SLC35F2, SLC36A1, SLC37A3, SLC44A1, SLC4A8, SLC8A2, SLITRK4, SLITRK5, SMAP1, SMARCD3, SMS, SNAP25, SNN, SNRPE, SOCS6, SOHLH2, SORCS1, SORL1, SOX4, SOX5, SPCS1, SPG11, SPHK1, SPHKAP, SPMIP5, SPOCK1, SPRY2, SQLE, SRGAP1, SRI, SRR, SSBP2, SSBP3, SSTR2, SSX2IP, ST18, ST3GAL1, ST6GAL2, ST6GALNAC3, ST6GALNAC5, ST8SIA1, STARD13, STK17A, STMP1, STON2, STT3B, STX6, STX7, STXBP3, SULF1, SULF2, SUSD1, SUSD4, SV2B, SYNE2, SYT1, SYT16, SYT6, TAFA2, TAFA5, TBC1D16, TBC1D5, TBC1D9, TBR1, TCAIM, TCEAL5, TCF4, TCTA, TENM3, TGFBR1, THSD7A, THY1, TIMMDC1, TLE1, TLE4, TLN2, TMEFF1, TMEFF2, TMEM106B, TMEM141, TMEM14A, TMEM150C, TMEM158, TMEM163, TMEM178A, TMEM74, TMEM74B, TMEM87B, TMEM9, TMPRSS13, TMSB4X, TNFSF9, TNIK, TNNI3, TNPO2, TOX, TOX2, TP53I11, TP53INP1, TRDMT1, TRIB2, TRIM2, TRIM24, TRIM36, TRIM9, TRIQK, TRMT9B, TRPM3, TSKU, TSPAN18, TSPAN5, TSPYL5, TTC9B, TTR, UBE2QL1, UBTD2, UCHL1, ULK3, UNC5A, UNC5C, USP6NL, UST, VARS1, VAT1L, VCAN, VSNL1, VSTM2L, VWA5A, VXN, WASF1, WHRN, WIPF3, WNT7A, XPR1, YPEL5, YWHAQ, ZBTB18, ZBTB8B, ZFHX3, ZFPM2, ZNF132, ZNF229, ZNF248, ZNF285, ZNF300, ZNF333, ZNF350, ZNF354C, ZNF385B, ZNF467, ZNF483, ZNF558, ZNF610, ZNF69, ZNF703, ZNF736, ZNF83, ZNF835

Column: 41467_2026_75751_MOESM4_ESM.xlsx-ExM-U-1-Gene
Genes (259): ABHD6, ADAM28, ADD2, ADGRB2, ADGRL3, ADGRV1, AFF3, AGAP1, ALDOC, ANK3, ARHGEF25, ATP2B1, ATP2B2, ATP5F1E, ATXN1, AZIN2, B3GAT1, BACH2, BCL11A, BRINP1, BRINP3, BTBD8, CACNA1G, CADM1, CADPS, CAMKV, CAPZA2, CARHSP1, CCBE1, CCKBR, CDH11, CELSR1, CFLAR, CHCHD2, CHD5, CHL1, CHN1, CHRDL1, CHST11, CKB, CLCN4, CNTN1, CNTN3, COL9A3, COX20, CRKL, CYRIA, DAB1, DACT1, DIRAS1, DNAH10, DNAJA4, DNAJB5, DOK5, DPP7, DPY19L1, DPYD, DSEL, DUSP1, DUSP4, DYNC1I1, EDIL3, EGR3, EIF1B, ELAPOR1, EMID1, EML1, EMX1, EPHA5, EPHA7, EPHB6, ESYT2, FABP7, FAM124A, FASN, FAT3, FEZ1, FLRT1, FLRT3, FSIP2, FUT9, GABRB2, GAS2L3, GPM6A, GPM6B, GPR85, GPRC5C, GRK2, GUCY1A2, HES6, HOMER2, HPCA, HPS4, HS3ST1, HS6ST1, HS6ST3, ICA1, ID2, IDI1, IDS, IER5, IGF2BP2, IGLON5, IGSF21, INSYN1, IPO5, IQGAP2, IQSEC2, ISLR2, KCNH2, KCTD16, KHDRBS3, KLF12, KLHL32, KLHL35, KLHL8, KREMEN1, L1CAM, LAMB1, LDLRAD4, LEMD1, LIMCH1, LMO3, LRRTM4, LRTM2, LY6H, MCUR1, MDGA1, MDM4, MEF2C, MEIS2, METTL9, MGAT4C, MID1, MPPED1, MPPED2, MSRA, MT-ND4L, MYO16, MYO5B, NAB1, NAV3, NBL1, NCALD, NETO2, NFIA, NFIX, NIPSNAP1, NKAIN1, NKAIN2, NNAT, NPR3, NPY, NR2F1, NR2F2, NRCAM, NRP2, NSMF, NTPCR, OPCML, PACC1, PAGR1, PAK5, PARD3, PCDHA2, PCDHA3, PCDHB16, PCDHB5, PCDHGB7, PDHA1, PEG10, PGBD5, PHACTR3, PHLDA1, PIK3C2B, PIK3R1, PLXND1, PNPO, PPFIBP1, PPP1R15B, PPP1R1A, PRAG1, PRELID3A, PRRT2, PTPRZ1, QKI, RAB12, RASGRP1, RCAN1, REC8, RFTN1, RNF182, RNF44, RUNX1T1, SATB2, SBF1, SCD5, SCN3B, SCRT2, SEH1L, SEMA6B, SEMA7A, SEZ6L, SEZ6L2, SGSM2, SH3GLB1, SKIC3, SLC1A3, SLC22A17, SLC35F1, SLC38A1, SLC4A10, SLC6A15, SLIT1, SOBP, SPCS1, SPEG, SPTAN1, SRM, SSBP2, SSBP3, ST3GAL6, STX6, SYN3, SYT1, SYT13, SYT7, TBC1D16, TCEAL5, TCF4, TDRD7, THBS2, TLE2, TMEFF2, TMOD1, TRIM9, TRIQK, TSPYL5, TTC9B, UBE2QL1, VCAN, VXN, WSB1, WWC1, ZBTB18, ZBTB20, ZEB2, ZMYND8, ZNF229, ZNF285, ZNF300, ZNF333, ZNF350, ZNF354C, ZNF558, ZNF610, ZNF703, ZNF736, ZNF835
